Paper: PMC8045698
Source: Rummagene, which extracts columns of genes from supplementary tables. Genes are given as human symbols even where the study used another organism, and not in the table's order.

Column: iyab005.nxml--Unnamed_8
Caption: (Hu et al. 2011). The ortholog with the highest weighted score is reported in **Table 1**  Candidate genes associated with top variants from GWA analysesRGS7BPOPCMLLGR5HIVEP2CRYBG1KLF3NPAS1PHACTR2ARHGEF3PLEKHG4GPC5NOS1APCADM1SSTR2PRDM15FERSERTAD1LRP1BRGS12DHTKD1SMTN-NCOR1NET1PLGKRT
Genes (23): RGS7BP, ARHGEF3, SERTAD1, NET1, NCOR1, CRYBG1, NPAS1, RGS12, CADM1, DHTKD1, LRP1B, HIVEP2, SSTR2, KLF3, SMTN, NOS1AP, PLEKHG4, GPC5, PHACTR2, OPCML, FER, LGR5, PRDM15
